Gene lists read by software from the paper's tables and supplementary files (Rummagene). Names were converted to human gene symbols, whatever the organism studied; row order is not kept.

Genes (1218): AADAT AARS2 AASS ABAT ABCA13 ABCA2 ABCA3 ABCA9 ABCB1 ABCC3 ABCC9 ABLIM1 ACACB ACAP3 ACER3 ACIN1 ACO1 ACP2 ACSL4 ACSL5 ACSS2 ACVRL1 ADA ADAM17 ADAR ADCY1 ADCY3 ADCY4 ADCY6 ADCY8 ADCYAP1R1 ADIPOR2 ADM ADORA2B ADRA1B ADRA2B ADRB2 AGPAT3 AGT AIFM2 AIFM3 AIM2 AK3 AK7 AKR1B1 AKR1B10 AKR1C1 AKR1C2 ALAS1 ALDH1A1 ALDH1A3 ALDH1L2 ALDH3A1 ALDH3B1 ALDOA ALG5 ALKBH1 ALPL AMER1 AMIGO2 AMOTL1 AMPD3 ANAPC13 ANGPT1 ANGPTL4 ANO2 ANXA9 AOX1 AP3D1 AP3M2 AP3S1 APAF1 APC2 APLP1 APOL2 APOL3 APOL6 AQP1 ARAP1 ARFGAP3 ARHGAP35 ARHGEF11 ARSB ARSG ARSI ASAP1 ASPNAT ASRGL1 ATAD2 ATF1 ATG2B ATG5 ATG7 ATG9A ATG9B ATOX1 ATP11A ATP13A1 ATP13A2 ATP1A2 ATP2B1 ATP2B3 ATP2C2 ATP6V0E1 ATP6V1A ATP6V1E1 ATP8B4 ATP9B AUH AZI2 AZIN2 B2M B3GNT2 B3GNT5 B3GNT7 B4GALNT4 B4GALT1 B4GALT5 BAG4 BBC3 BCAR1 BCKDHB BCL2A1 BCL2L1 BCL2L13 BCL3 BCL9 BDKRB1 BDKRB2 BDNF BHLHE40 BID BIRC2 BIRC3 BLM BLVRA BLVRB BMP2 BNIP3 BNIP3L BOC BOK BRCA1 BTC BTG1 BTRC BUB1B C1GALT1 C1S C4BPA CA12 CA14 CA9 CAB39L CACNA1A CACNA1C CACNA2D2 CACNB4 CAD CALCB CALCOCO2 CAMK1D CAMKMT CANT1 CARD16 CARD6 CARNS1 CASC3 CASP1 CASP10 CASP2 CASP4 CBL CBR1 CBR3 CCL13 CCL2 CCL20 CCL26 CCL5 CCL7 CCL8 CCR1 CCR10 CD14 CD1D CD274 CD34 CD36 CD38 CD40 CD47 CD58 CD59 CD70 CD72 CD74 CD9 CD99L2 CDC45 CDH15 CDH2 CDH5 CDKN1A CDKN2C CDO1 CDON CEBPB CERKL CFB CH25H CHAC1 CHEK2 CHERP CHIT1 CHMP1B CHMP2B CHMP5 CHST10 CHST11 CHST7 CHST9 CIITA CIRSR CISD1 CITED2 CITED4 CLCA2 CLCN2 CLCN4 CLCN5 CLDN1 CLDN15 CLDN23 CLMP CLU CNGA2 CNOT1 CNOT3 COA6 COL12A1 COL13A1 COL14A1 COL15A1 COL1A1 COL1A2 COL3A1 COL4A3 COL4A5 COL4A6 COL5A3 COL8A1 COLGALT2 COMT COQ10B COX14 CP CPEB4 CPS1 CPSF1 CPSF7 CPT1A CPT1C CRADD CREB3L2 CREB5 CREBRF CRLF2 CRNKL1 CROT CSF1 CSF2 CSF2RA CSF3 CSGALNACT1 CST1 CTBS CTNND2 CTSB CTSL CTSS CTTN CX3CL1 CXCL1 CXCL10 CXCL11 CXCL2 CXCL3 CXCL5 CXCL6 CXCL8 CXCR6 CYB5A CYB5R2 CYB5R4 CYB5R5 CYBA CYFIP2 CYP11A1 CYP27C1 CYP2C18 CYP2J2 CYP46A1 CYP51A1 CYTH3 DAB2IP DACT2 DACT3 DAG1 DAGLA DBI DCHS1 DCP1B DCTN4 DCXR DDIT3 DDO DDX46 DEPTOR DFFA DGKD DGKZ DGUOK DHFR DHRS4 DHRS4L2 DHRS7 DHRSX DHX38 DIAPH2 DIO3 DISP2 DKK2 DLG1 DLG3 DLL4 DNAJB1 DNAJC5 DNASE1L2 DNMT1 DNMT3A DNTTIP1 DPF1 DPF3 DPP4 DPYD DROSHA DTX2 DUSP1 DUSP2 DUSP4 DUSP5 DUSP6 DVL3 DYNC1I1 E2F1 E2F2 E2F5 EBI3 EDA2R EDARADD EDC4 EDEM1 EDEM2 EEA1 EEF2K EFNA5 EFNB1 EGFR EGLN3 EHMT1 EIF1B EIF2AK2 EIF4E1B EIF4EBP2 EIF4G1 ELMO1 ELOVL2 ELOVL7 EME1 EML6 ENAH ENO1 ENPP2 ENTPD1 ENTPD7 EPHA4 EPHB1 EPHB2 EPHB3 EPHX1 EPOR ERBB4 EREG ERLEC1 ERO1A ESPL1 ESR2 ESRRB ETHE1 ETS1 ETS2 EXO1 EXT1 EXTL3 F11 F11R F2R FAAP100 FABP3 FABP5 FADS1 FAIM2 FANCA FANCC FANCD2 FANCI FARP2 FAS FASN FAT4 FBN1 FBXO32 FBXO6 FCGR2A FGD1 FGF1 FGF18 FGF2 FGF5 FGF7 FHL2 FKBP5 FLNA FLNB FLNC FMR1 FNIP1 FNTB FOLR1 FOLR3 FOXO6 FPGS FTH1 FTL FUCA1 FUS FZD1 FZD8 GABARAPL1 GABBR2 GABRA2 GABRA3 GABRQ GADD45B GALK2 GALNT10 GALNT12 GALNT14 GALNT15 GALNT16 GALNT18 GALNT3 GALNT5 GALNT9 GAS1 GBE1 GBP1 GBP2 GBP3 GBP4 GBP5 GBP6 GBP7 GCH1 GCNT2 GCNT3 GCNT4 GDF11 GDF15 GDF5 GGPS1 GGT5 GHR GK GK5 GLI1 GLI3 GLS GMPPB GMPR GNAO1 GNG3 GNL3L GNPTAB GPAA1 GPAM GPCPD1 GPLD1 GPR156 GPR161 GPT2 GPX1 GREM1 GRIN2A GRIN3A GRK6 GSTO1 GSTZ1 GUCY1A2 GYG1 GYS1 HACD1 HACL1 HADHB HCAR2 HCCS HDAC10 HDAC4 HDAC6 HEPH HERC1 HERC2 HES1 HEXB HEY1 HLA-B HLA-C HLA-DPB1 HLA-DRA HLA-F HMGCL HOXA1 HRH1 HS3ST3A1 HS6ST1 HSD11B1 HSD11B2 HSD17B7 HSPA1B HSPA2 HSPA6 HTR2A HTR4 HUWE1 HYI IBSP ICAM1 ID3 IDH1 IDH2 IDO1 IFIH1 IFITM1 IFNAR2 IFNB1 IFNGR1 IFNGR2 IGF1R IGF2BP2 IGF2R IGFBP3 IKBKB IKBKE IL10RA IL10RB IL11RA IL12B IL15 IL15RA IL17D IL17RB IL18 IL1A IL1B IL1R1 IL1RN IL24 IL27RA IL32 IL33 IL34 IL3RA IL4I1 IL6 IL6ST IMPA2 INHBA INHBE INPP4A INPP5E INPP5K IPMK IQCE IQGAP2 IQSEC1 IRAK2 IRF1 IRS1 ITGA1 ITGA10 ITGA2 ITGA4 ITGA5 ITGA9 ITGB3 ITGB8 ITPKB JAK2 JAM2 JPH1 JUNB KAT2A KCNMB2 KDM3B KDR KDSR KHK KIF7 KITLG KLKB1 KMT2C KMT5A KPNB1 KRT19 KRT34 KYNU L3HYPDH LACC1 LAMA1 LAMA2 LAMA3 LAMB1 LAMC1 LAP3 LATS2 LBP LCAT LCP2 LDHAL6B LDLR LEPR LFNG LIG1 LIN52 LIPA LITAF LMBRD1 LMNB1 LMNB2 LOX LPAR5 LPCAT3 LRP5 LSP1 LY96 LYN MACROD1 MAGI3 MAML1 MAMLD1 MAN1A1 MAN1C1 MAN2A2 MAP1LC3B MAP1LC3B2 MAP3K4 MAP3K5 MAP3K6 MAP3K8 MAP4K2 MAPK10 MAPK7 MAPKAPK2 MARCO MAT2B MATK MAVS MC1R MCCC1 MCM2 MCM3 MCM4 MCM5 MCOLN3 MDH2 MDN1 MED12 MED13L MEF2C MEFV MEGF8 MGAT1 MGAT5B MGRN1 MGST1 MIEN1 MKNK2 MLKL MMD MME MPV17 MRPL10 MRPL14 MRPL30 MRPL33 MRPS6 MSMO1 MSTN MT1E MT1G MT1M MT1X MT2A MTMR1 MTMR4 MTOR MTR MYBL2 MYC MYH10 NAGS NAMPT NBL1 NBR1 NCEH1 NCK1 NCOA4 NDST1 NDUFC2 NDUFS4 NEO1 NEU3 NF2 NFATC3 NFE2L2 NFKB2 NFKBIA NFKBIE NGF NGFR NHERF1 NKD1 NLGN3 NLK NLRP3 NMNAT1 NMRK1 NNMT NOD2 NOG NOS3 NOTCH1 NOTCH2 NPC1 NPNT NPRL3 NPY1R NQO1 NR1D1 NRBF2 NRCAM NSD1 NT5C3A NT5E NT5M NTNG1 NUDT16 NUDT5 NUP188 NUP210 NUP210L OAS3 OPTN OR2W3 ORAI2 ORC3 OSMR OXCT1 P2RX4 P2RX6 P2RX7 P2RY6 PABPC4 PABPN1 PALMD PANK1 PANX1 PAPOLG PARD6B PARD6G PARP1 PARP2 PARP4 PARP8 PAX8 PCCA PCGF5 PDC PDCD1LG2 PDE1A PDE1C PDE4B PDE6A PDE6D PDGFC PDGFD PDGFRB PDK1 PDPK1 PDXK PECAM1 PELO PER3 PEX13 PEX19 PEX26 PEX7 PF4V1 PFAS PFKFB2 PFKFB3 PFKFB4 PFKM PFKP PGAM5 PGD PGM1 PGM2L1 PGS1 PHGDH PHKA1 PI4KA PIAS1 PIDD1 PIGP PIGV PIK3C2B PIK3C3 PIK3R1 PIK3R3 PIM1 PIR PKMYT1 PLA2G2A PLA2G4A PLAT PLAUR PLCB3 PLCD4 PLCE1 PLCG1 PLCL1 PLIN2 PLK3 PLOD2 PLPP1 PLPP2 PLPP3 PLXNA1 PLXNA2 PLXNC1 PLXND1 PMAIP1 PNN PNPLA6 PNPLA8 PNRC1 POLB POLD1 POLD4 POLE POLH POLK POLR1A POLR2A POLR3H POR PPA1 PPCS PPIF PPIP5K1 PPP1R12B PPP1R3B PPP1R3C PPP2R5D PPP3CC PPP4R3B PRDX5 PREX1 PRICKLE2 PRIM2 PRKACA PRKAG2 PRKAR2B PRKCH PRKDC PRKG1 PRLR PROCR PSAT1 PSD2 PSEN2 PSMA6 PSMB10 PSME1 PSMF1 PTCH2 PTGER1 PTGFR PTGIR PTPN11 PTPN13 PTPRM PXDNL PXMP4 PXYLP1 PYGL QPRT QSOX1 RAB11FIP4 RAB13 RAB27B RAB31 RAB8B RAD1 RAD51D RAD52 RAD54L RAET1G RALA RAPGEF1 RARS2 RASD1 RASGRF1 RASSF2 RASSF8 RASSF9 RBL1 RBM8A RBSN RBX1 RCAN2 RDH10 REEP1 RELB RETSAT REXO2 RGMB RGS12 RGS16 RGS20 RHOBTB2 RICTOR RIGI RIPK2 RNF125 RNF185 ROBO1 RORA RPIA RPL36A RPL36AL RPS27L RRAS RSPO2 RSPO3 RUNX2 RXFP2 RXRA RYR2 S1PR1 SAT1 SAV1 SAXO6 SC5D SCARB2 SCLY SCN9A SCP2 SDC2 SDC3 SDC4 SDSL SEC22B SEMA3D SEMA3F SEMA5A SEMA6D SEPHS1 SERPINE1 SESN3 SETDB2 SFRP2 SGK1 SGPL1 SH3KBP1 SHANK1 SHC1 SIL1 SIPA1L2 SKIL SKP2 SLC11A2 SLC12A2 SLC17A5 SLC24A1 SLC2A1 SLC2A5 SLC30A1 SLC36A1 SLC36A4 SLC38A1 SLC38A2 SLC38A9 SLC39A14 SLC39A8 SLC3A2 SLC7A11 SLC8A1 SLIT2 SLK SLU7 SLURP1 SMAD7 SMAP2 SMARCA4 SMC1A SMG1 SMG5 SMG6 SMN2 SMPD4 SNAI1 SNRNP200 SNRNP70 SNX6 SOAT1 SOCS1 SOCS3 SOCS6 SOCS7 SOD2 SPHK2 SPRY3 SPRY4 SPTA1 SPTLC3 SQLE SQSTM1 SRD5A3 SREBF1 SRGAP3 SRM SRPX2 SSTR1 ST3GAL1 ST3GAL4 ST6GAL1 ST6GALNAC3 STAT3 STAT4 STEAP1 STEAP2 STRADA STRADB STS STX11 STX12 STX18 STX8 STYXL1 SULT1B1 SV2A SYF2 SYK SYNJ2 SYT1 TAC3 TACC3 TACR2 TAF1 TAF4 TAF5 TALDO1 TANK TAOK2 TBC1D15 TBK1 TCF3 TELO2 TFPI TG TGFA TGFB1 TGFB3 TGFBR2 TGIF1 THBS2 THEM5 THRB THY1 TIMP1 TIPARP TKT TLE6 TLN2 TLR2 TLR3 TNC TNFAIP3 TNFRSF10A TNFRSF10D TNFRSF11B TNFRSF19 TNFRSF1A TNFRSF1B TNFSF10 TNFSF13B TNFSF14 TNFSF15 TNFSF9 TNIP3 TOMM7 TOPBP1 TP73 TPMT TPST1 TPST2 TRADD TRAF3IP2 TRAK1 TRAM1 TRIM25 TRIP10 TRPA1 TSC2 TSG101 TSLP TSPAN18 TSPAN2 TSPO TST TTF2 TTPA TUB TUBB3 TULP4 TXN TXNRD1 TYMP U2AF1L4 U2AF2 UAP1 UBA3 UBC UBE2B UBE2D1 UBE2D3 UBE2L6 UBE2W UBE2Z UBE4B UBQLN4 UBR5 UBXN1 UCK2 UGCG UGDH UGGT1 UGP2 ULBP2 UNC13B UNC5B UPF1 UPF3A UPF3B UPP1 USP7 UTP14A VAMP5 VAPB VASH1 VASH2 VASP VAV2 VAV3 VCAM1 VCAN VEGFA VHL VMP1 VNN1 VPS4A VTN WASF2 WBP2 WDR48 WEE1 WIPI1 WIPI2 WNT2B WNT7B WNT9A WRNIP1 WWP2 WWTR1 XDH XIAP XRCC2 XRCC3 XRN1 XYLB XYLT1 YBX3 ZBP1 ZMIZ1 ZNF592
Column: Table_1.xlsx-Table_S2-Associated_Gene_Name
Caption: Click here for additional data file

Genes (1207): AADAT AARS2 AASS ABAT ABCA13 ABCA2 ABCA3 ABCA9 ABCB1 ABCC3 ABCC9 ABLIM1 ACACB ACAP3 ACER3 ACIN1 ACO1 ACP2 ACSL4 ACSL5 ACSS2 ACVRL1 ADA ADAM17 ADAR ADCY1 ADCY3 ADCY4 ADCY6 ADCY8 ADCYAP1R1 ADIPOR2 ADM ADORA2B ADRA1B ADRA2B ADRB2 AGPAT3 AGT AIFM2 AIFM3 AIM2 AK3 AK7 AKR1B1 AKR1B10 AKR1C1 AKR1C2 ALAS1 ALDH1A1 ALDH1A3 ALDH1L2 ALDH3A1 ALDH3B1 ALDOA ALG5 ALKBH1 ALPL AMER1 AMIGO2 AMOTL1 AMPD3 ANAPC13 ANGPT1 ANGPTL4 ANO2 ANXA9 AOX1 AP3D1 AP3M2 AP3S1 APAF1 APC2 APLP1 APOL2 APOL3 APOL6 AQP1 ARAP1 ARFGAP3 ARHGAP35 ARHGEF11 ARSB ARSG ARSI ASAP1 ASPNAT ASRGL1 ATAD2 ATF1 ATG2B ATG5 ATG7 ATG9A ATG9B ATOX1 ATP11A ATP13A1 ATP13A2 ATP1A2 ATP2B1 ATP2B3 ATP2C2 ATP6V0E1 ATP6V1A ATP6V1E1 ATP8B4 ATP9B AUH AZI2 AZIN2 B2M B3GNT2 B3GNT5 B3GNT7 B4GALNT4 B4GALT1 B4GALT5 BAG4 BBC3 BCAR1 BCKDHB BCL2A1 BCL2L1 BCL2L13 BCL3 BCL9 BDKRB1 BDKRB2 BDNF BHLHE40 BID BIRC2 BIRC3 BLM BLVRA BLVRB BMP2 BNIP3 BNIP3L BOC BOK BRCA1 BTC BTG1 BTRC BUB1B C1GALT1 C1S C4BPA CA12 CA14 CA9 CAB39L CACNA1A CACNA1C CACNA2D2 CACNB4 CAD CALCB CALCOCO2 CAMK1D CAMKMT CANT1 CARD16 CARD6 CARNS1 CASC3 CASP1 CASP10 CASP2 CASP4 CBL CBR1 CBR3 CCL13 CCL2 CCL20 CCL26 CCL5 CCL7 CCL8 CCR1 CCR10 CD14 CD1D CD274 CD34 CD36 CD38 CD40 CD47 CD58 CD59 CD70 CD72 CD74 CD9 CD99L2 CDC45 CDH15 CDH2 CDH5 CDKN1A CDKN2C CDO1 CDON CEBPB CERKL CH25H CHAC1 CHEK2 CHERP CHIT1 CHMP1B CHMP2B CHMP5 CHST10 CHST11 CHST7 CHST9 CIITA CIRSR CISD1 CITED2 CITED4 CLCA2 CLCN2 CLCN4 CLCN5 CLDN1 CLDN15 CLDN23 CLMP CLU CNGA2 CNOT1 CNOT3 COA6 COL12A1 COL13A1 COL14A1 COL15A1 COL1A1 COL1A2 COL3A1 COL4A3 COL4A5 COL4A6 COL5A3 COL8A1 COLGALT2 COMT COQ10B COX14 CP CPEB4 CPS1 CPSF1 CPSF7 CPT1A CPT1C CRADD CREB3L2 CREB5 CREBRF CRLF2 CRNKL1 CROT CSF1 CSF2 CSF2RA CSF3 CSGALNACT1 CST1 CTBS CTNND2 CTSB CTSL CTSS CTTN CX3CL1 CXCL1 CXCL10 CXCL11 CXCL2 CXCL3 CXCL5 CXCL6 CXCL8 CXCR6 CYB5A CYB5R2 CYB5R4 CYB5R5 CYBA CYFIP2 CYP11A1 CYP27C1 CYP2C18 CYP2J2 CYP46A1 CYP51A1 CYTH3 DAB2IP DACT2 DACT3 DAG1 DAGLA DBI DCHS1 DCP1B DCTN4 DCXR DDIT3 DDO DDX46 DEPTOR DFFA DGKD DGKZ DGUOK DHFR DHRS4 DHRS4L2 DHRS7 DHRSX DHX38 DIAPH2 DIO3 DISP2 DKK2 DLG1 DLG3 DLL4 DNAJB1 DNAJC5 DNASE1L2 DNMT1 DNMT3A DNTTIP1 DPF1 DPF3 DPP4 DPYD DROSHA DTX2 DUSP1 DUSP2 DUSP4 DUSP5 DUSP6 DVL3 DYNC1I1 E2F1 E2F2 E2F5 EBI3 EDA2R EDARADD EDC4 EDEM1 EDEM2 EEA1 EEF2K EFNA5 EFNB1 EGFR EGLN3 EHMT1 EIF1B EIF2AK2 EIF4E1B EIF4EBP2 EIF4G1 ELMO1 ELOVL2 ELOVL7 EME1 EML6 ENAH ENO1 ENPP2 ENTPD1 ENTPD7 EPHA4 EPHB1 EPHB2 EPHB3 EPHX1 EPOR ERBB4 EREG ERLEC1 ERO1A ESPL1 ESR2 ESRRB ETHE1 ETS1 ETS2 EXO1 EXT1 EXTL3 F11 F11R F2R FAAP100 FABP3 FABP5 FADS1 FAIM2 FANCA FANCC FANCD2 FANCI FARP2 FAS FASN FAT4 FBN1 FBXO32 FBXO6 FCGR2A FGD1 FGF1 FGF18 FGF2 FGF5 FGF7 FHL2 FKBP5 FLNA FLNB FLNC FMR1 FNIP1 FNTB FOLR1 FOLR3 FPGS FTH1 FTL FUCA1 FUS FZD1 FZD8 GABARAPL1 GABBR2 GABRA2 GABRA3 GABRQ GADD45B GALK2 GALNT10 GALNT12 GALNT14 GALNT15 GALNT16 GALNT18 GALNT3 GALNT5 GALNT9 GAS1 GBE1 GBP1 GBP2 GBP3 GBP4 GBP5 GBP6 GBP7 GCH1 GCNT2 GCNT3 GCNT4 GDF11 GDF15 GDF5 GGPS1 GGT5 GHR GK GK5 GLI1 GLI3 GLS GMPPB GMPR GNAO1 GNG3 GNL3L GNPTAB GPAA1 GPAM GPCPD1 GPLD1 GPR156 GPR161 GPT2 GPX1 GREM1 GRIN2A GRIN3A GRK6 GSTO1 GSTZ1 GUCY1A2 GYG1 GYS1 HACD1 HACL1 HADHB HCAR2 HCCS HDAC10 HDAC4 HDAC6 HEPH HERC1 HERC2 HES1 HEXB HEY1 HMGCL HOXA1 HRH1 HS3ST3A1 HS6ST1 HSD11B1 HSD11B2 HSD17B7 HSPA2 HSPA6 HTR2A HTR4 HUWE1 HYI IBSP ICAM1 ID3 IDH1 IDH2 IDO1 IFIH1 IFITM1 IFNAR2 IFNB1 IFNGR1 IFNGR2 IGF1R IGF2BP2 IGF2R IGFBP3 IKBKB IKBKE IL10RA IL10RB IL11RA IL12B IL15 IL15RA IL17D IL17RB IL18 IL1A IL1B IL1R1 IL1RN IL24 IL27RA IL32 IL33 IL34 IL3RA IL4I1 IL6 IL6ST IMPA2 INHBA INHBE INPP4A INPP5E INPP5K IPMK IQCE IQGAP2 IQSEC1 IRAK2 IRF1 IRS1 ITGA1 ITGA10 ITGA2 ITGA4 ITGA5 ITGA9 ITGB3 ITGB8 ITPKB JAK2 JAM2 JPH1 JUNB KAT2A KCNMB2 KDM3B KDR KDSR KHK KIF7 KITLG KLKB1 KMT2C KMT5A KPNB1 KRT19 KRT34 KYNU L3HYPDH LACC1 LAMA1 LAMA2 LAMA3 LAMB1 LAMC1 LAP3 LATS2 LBP LCAT LCP2 LDHAL6B LDLR LEPR LFNG LIG1 LIN52 LIPA LITAF LMBRD1 LMNB1 LMNB2 LOC102724560 LOX LPAR5 LPCAT3 LRP5 LSP1 LY96 LYN MACROD1 MAGI3 MAML1 MAMLD1 MAN1A1 MAN1C1 MAN2A2 MAP1LC3B MAP1LC3B2 MAP3K4 MAP3K5 MAP3K6 MAP3K8 MAP4K2 MAPK10 MAPK7 MAPKAPK2 MARCO MAT2B MATK MAVS MC1R MCCC1 MCM2 MCM3 MCM4 MCM5 MCOLN3 MDH2 MDN1 MED12 MED13L MEF2C MEFV MEGF8 MGAT1 MGAT5B MGRN1 MGST1 MIEN1 MKNK2 MLKL MMD MME MPV17 MRPL10 MRPL14 MRPL30 MRPL33 MRPS6 MSMO1 MSTN MT1E MT1G MT1M MT1X MT2A MTMR1 MTMR4 MTOR MTR MYBL2 MYC MYH10 NAGS NAMPT NBR1 NCEH1 NCK1 NCOA4 NDST1 NDUFC2 NDUFS4 NEO1 NEU3 NF2 NFATC3 NFE2L2 NFKB2 NFKBIA NFKBIE NGF NGFR NHERF1 NKD1 NLGN3 NLK NLRP3 NMNAT1 NMRK1 NNMT NOD2 NOG NOS3 NOTCH1 NOTCH2 NPC1 NPNT NPRL3 NPY1R NQO1 NR1D1 NRBF2 NRCAM NSD1 NT5C3A NT5E NT5M NTNG1 NUDT16 NUDT5 NUP188 NUP210 NUP210L OAS3 OPTN OR2W3 ORAI2 ORC3 OSMR OXCT1 P2RX4 P2RX6 P2RX7 P2RY6 PABPC4 PABPN1 PALMD PANK1 PANX1 PAPOLG PARD6B PARD6G PARP1 PARP2 PARP4 PARP8 PAX8 PCCA PCGF5 PDC PDCD1LG2 PDE1A PDE1C PDE4B PDE6A PDE6D PDGFC PDGFD PDGFRB PDK1 PDPK1 PDXK PECAM1 PELO PER3 PEX13 PEX19 PEX26 PEX7 PF4V1 PFAS PFKFB2 PFKFB3 PFKFB4 PFKM PFKP PGAM5 PGD PGM1 PGM2L1 PGS1 PHGDH PHKA1 PI4KA PIAS1 PIDD1 PIGP PIGV PIK3C2B PIK3C3 PIK3R1 PIK3R3 PIM1 PIR PKMYT1 PLA2G2A PLA2G4A PLAT PLAUR PLCB3 PLCD4 PLCE1 PLCG1 PLCL1 PLIN2 PLK3 PLOD2 PLPP1 PLPP2 PLPP3 PLXNA1 PLXNA2 PLXNC1 PLXND1 PMAIP1 PNN PNPLA6 PNPLA8 PNRC1 POLB POLD1 POLD4 POLE POLH POLK POLR1A POLR2A POLR3H POR PPA1 PPCS PPIF PPIP5K1 PPP1R12B PPP1R3B PPP1R3C PPP2R5D PPP3CC PPP4R3B PRDX5 PREX1 PRICKLE2 PRIM2 PRKACA PRKAG2 PRKAR2B PRKCH PRKDC PRKG1 PRLR PROCR PSAT1 PSD2 PSEN2 PSMA6 PSMB10 PSME1 PSMF1 PTCH2 PTGER1 PTGFR PTGIR PTPN11 PTPN13 PTPRM PXDNL PXMP4 PXYLP1 PYGL QPRT QSOX1 RAB11FIP4 RAB13 RAB27B RAB31 RAB8B RAD1 RAD51D RAD52 RAD54L RAET1G RALA RAPGEF1 RARS2 RASD1 RASGRF1 RASSF2 RASSF8 RASSF9 RBL1 RBM8A RBSN RBX1 RCAN2 RDH10 REEP1 RELB RETSAT REXO2 RGMB RGS12 RGS16 RGS20 RHOBTB2 RICTOR RIGI RIPK2 RNF125 RNF185 ROBO1 RORA RPIA RPL36A RPL36AL RPS27L RRAS RSPO2 RSPO3 RUNX2 RXFP2 RXRA RYR2 S1PR1 SAT1 SAV1 SAXO6 SC5D SCARB2 SCLY SCN9A SCP2 SDC2 SDC3 SDC4 SDSL SEC22B SEMA3D SEMA3F SEMA5A SEMA6D SEPHS1 SERPINE1 SESN3 SETDB2 SFRP2 SGK1 SGPL1 SH3KBP1 SHANK1 SHC1 SIL1 SIPA1L2 SKIL SKP2 SLC11A2 SLC12A2 SLC17A5 SLC24A1 SLC2A1 SLC2A5 SLC30A1 SLC36A1 SLC36A4 SLC38A1 SLC38A2 SLC38A9 SLC39A14 SLC39A8 SLC3A2 SLC7A11 SLC8A1 SLIT2 SLK SLU7 SLURP1 SMAD7 SMAP2 SMARCA4 SMC1A SMG1 SMG5 SMG6 SMPD4 SNAI1 SNRNP200 SNRNP70 SNX6 SOAT1 SOCS1 SOCS3 SOCS6 SPHK2 SPRY3 SPRY4 SPTA1 SPTLC3 SQLE SQSTM1 SRD5A3 SREBF1 SRGAP3 SRM SRPX2 SSTR1 ST3GAL1 ST3GAL4 ST6GAL1 ST6GALNAC3 STAT3 STAT4 STEAP1 STEAP2 STRADA STRADB STS STX11 STX12 STX18 STX8 STYXL1 SULT1B1 SV2A SYF2 SYK SYNJ2 SYT1 TAC3 TACC3 TACR2 TAF1 TAF4 TAF5 TALDO1 TANK TAOK2 TBC1D15 TBK1 TCF3 TELO2 TFPI TG TGFA TGFB1 TGFB3 TGFBR2 TGIF1 THBS2 THEM5 THRB THY1 TIMP1 TIPARP TKT TLE6 TLN2 TLR2 TLR3 TNC TNFAIP3 TNFRSF10A TNFRSF10D TNFRSF11B TNFRSF19 TNFRSF1A TNFRSF1B TNFSF10 TNFSF13B TNFSF14 TNFSF15 TNFSF9 TNIP3 TOMM7 TOPBP1 TP73 TPMT TPST1 TPST2 TRADD TRAF3IP2 TRAK1 TRAM1 TRIM25 TRIP10 TRPA1 TSC2 TSG101 TSLP TSPAN18 TSPAN2 TSPO TST TTF2 TTPA TUB TUBB3 TULP4 TXN TXNRD1 TYMP U2AF1L4 U2AF2 UAP1 UBA3 UBC UBE2B UBE2D1 UBE2D3 UBE2L6 UBE2W UBE2Z UBE4B UBQLN4 UBR5 UBXN1 UCK2 UGCG UGDH UGGT1 UGP2 ULBP2 UNC13B UNC5B UPF1 UPF3A UPF3B UPP1 USP7 UTP14A VAMP5 VAPB VASH1 VASH2 VASP VAV2 VAV3 VCAM1 VCAN VEGFA VHL VMP1 VNN1 VPS4A VTN WASF2 WBP2 WDR48 WEE1 WIPI1 WIPI2 WNT2B WNT7B WNT9A WRNIP1 WWP2 WWTR1 XDH XIAP XRCC2 XRCC3 XRN1 XYLB XYLT1 YBX3 ZBP1 ZMIZ1 ZNF592
Column: Table_1.xlsx-Table_S2-Ensembl_Id
Caption: Click here for additional data file

Genes (89): ATAD2 ATRX BAHD1 BAP1 BAZ1B BRCA1 BRD4 BRPF1 CBX2 CBX6 CHAF1A CHAF1B CHD4 CIT CTCF DNMT1 DNMT3A DPF1 EHMT1 ELP1 EP400 ERBB4 EYA4 FBRSL1 GATAD2A GLYR1 HDAC10 HDAC4 HDAC6 HELLS HIRIP3 HMGN3 HUWE1 ING5 KAT2A KDM3B KDM5C KMT2C MAZ MBD1 MBD3 MLLT1 MTA1 NAA60 NASP NFRKB NSD1 NSD2 PAGR1 PARP1 PARP2 PAXIP1 PBRM1 PHF2 PRDM8 PRKDC PRMT6 PSIP1 RAD54L RCOR1 SAP30L SCMH1 SCML2 SIN3B SMARCA4 SRCAP SUPT6H TAF1 TAF4 TAF5 TET1 TONSL TOP2B TRIM24 TRRAP UBN1 UBR5 UHRF1 USP22 USP46 USP49 USP7 WDR5 ZBTB7C ZGPAT ZMYM3 ZMYND11 ZNF532 ZNF592
Column: Table_1.xlsx-Table_S5-Gene_symbol
Caption: Click here for additional data file

Genes (25): ALKBH1 APOBEC3G ASXL3 CIRSR DPF3 DPY30 ELP3 GADD45B HMGN4 HSPA1B JAK2 L3MBTL4 MBIP MEAF6 PCGF5 PDP1 PRDM1 PRKAG2 RBX1 SETDB2 SUPT3H TRIM16 UBE2B UBE2D1 UBE2D3
Column: Table_1.xlsx-Table_S6-Gene_symbol
Caption: Click here for additional data file

Paper: PMC9067450
